Paper: PMC6705128
Gene lists read by software from the paper's tables and supplementary files (Rummagene). Names were converted to human gene symbols, whatever the organism studied; row order is not kept.

Column: nihms-1046290.nxml--DUB
Caption: we will discuss the recent progresses regarding the functions of DUBs in T cells (**Table 1**)  Deubiquitinases involved in T cell regulationCYLDUSP4USP7USP8USP9XUSP10USP15USP17USP18A20Otud7bDUBAZranb1
Genes (11): CYLD, USP17L2, USP8, USP9X, USP7, USP18, USP4, OTUD5, USP10, USP15, TNFAIP3
